Paper: PMC11543977 (part 2 of 3)
Gene lists read by software from the paper's tables and supplementary files (Rummagene). Names were converted to human gene symbols, whatever the organism studied; row order is not kept.

Column: 12672_2024_1513_MOESM3_ESM.xlsx-Table_S2-Unnamed_51
Genes (58): USO1 CYFIP2 SLC27A2 IL9R PDK1 UQCRFS1 BSG RXRB SLC2A3 ARHGDIA MAPT NR0B2 MDH1 CTNNB1 TSPO HPGD ZC3H14 HRH1 ESR1 FOXA2 MCM5 GNAS NEK2 TNFSF10 ITGAV CFH GZMB PYCARD CCR5 CDH11 FBXO6 CD86 ESM1 CST7 SLC29A2 MAK KYNU POLK AK2 FADS2 ZBTB17 HDAC1 RNMT TNFSF4 HMGB3 MAP1S PYGM IDO1 YBX1 RCAN1 SPARC CACNA1A RBM38 STC1 TRIM14 MYH7 MKI67 LAMA3

Column: 12672_2024_1513_MOESM3_ESM.xlsx-Table_S2-Unnamed_52
Genes (58): IRF1 RGS4 F3 TFRC IL18R1 TDRD7 PSMB10 COIL HDAC2 BRDT TSG101 LUM CDIP1 VCAM1 WIPI1 FKBP4 CCNB1 FN1 CNBP GPX8 LDB3 IARS1 SMUG1 DCTPP1 APOE ESR2 KLF4 GRK2 STAT1 PSMC2 CD40LG ARHGAP27 ALDH1A3 RSU1 FH JMJD6 STAM2 ALDH9A1 CDC20 SPAG4 FOXA3 COMP NUF2 DHPS UBE2D3 DBF4 SDHC H2AC11 FOXO3 WLS SLC35A3 ZNF292 RGN PDLIM3 PDGFRB SPDEF ERCC2 DUSP2

Column: 12672_2024_1513_MOESM3_ESM.xlsx-Table_S2-Unnamed_53
Genes (58): AMMECR1 HEY1 ATP6V1F EZH2 UBE2E1 WRNIP1 RBBP8 G0S2 C8B PHKG2 DHX58 CD36 APOA1 BST2 YIF1A NUSAP1 ID2 WNT5A NCKAP1L MCM3 MSH2 PPIF TNFRSF12A SERPINE1 DNM1L DOCK4 CXCL11 IP6K2 FOXG1 CXCL12 HSPB1 GSR POLE4 HLA-DOA PNRC1 EHD1 HMGCS2 COL5A2 KLF1 PLAU BTG1 GALK1 SPOCK1 H2AC21 VNN1 TACC3 SUPV3L1 TAOK3 PRDX1 PTGFR STC1 TLR7 ICAM1 UQCR10 COX6A2 LTBP2 FGF17 PLK1

Column: 12672_2024_1513_MOESM3_ESM.xlsx-Table_S2-Unnamed_54
Genes (57): MDM2 BMP1 SORD CLDN18 CCL2 CYTIP PARP9 LMAN1 DDIT3 DOCK7 ADA GATA1 ANTXR2 MCM7 PLIN2 RIPK2 TANK GJB3 DHRS3 FABP3 SERP1 PTPN21 PCNA SATB1 KCNN1 NRG1 IKZF4 MCM2 PTGIR VPS37B H2AC6 SLC6A12 SHISA5 XRCC3 IER2 CDKN1C GLMN EGFR MYC EZR OPTN ADD1 LAMP2 COX7A2 STAT2 RHOA SAC3D1 PRRX1 ALAD ITGB7 CA2 KRT8 ADGRA2 TMPRSS3 CDC27 KIF2C TGFBI

Column: 12672_2024_1513_MOESM3_ESM.xlsx-Table_S2-Unnamed_55
Genes (55): OPTN CD55 SAMHD1 POLA1 DKC1 PRKAR2B DIO1 PSMB9 MYL7 RPL39L GTF2F1 REL TNFSF9 GUCY1A1 KAT2B GPD1 YIPF6 GCH1 SUCLG1 MAL2 ANGPTL4 GREM1 F2RL1 GSTK1 TNFRSF12A HMOX1 NT5C3A MBD4 GBP4 RARA SPHK1 TRIB3 TPI1 IL32 DLGAP5 IMP4 IL6 SLAMF1 CDKN2C TIMP2 CSRP2 INCENP PNPT1 GATA2 PRLR LIFR AP3S1 SELENOP MKI67 HLA-F C9 HHEX HMGB1 PNN CNOT6L

Column: 12672_2024_1513_MOESM3_ESM.xlsx-Table_S2-Unnamed_56
Genes (56): TRIM25 SLC2A5 IL17RB CCRL2 TIAM1 FGFR1 SRPX2 SNAPC4 HLA-E RGS16 AURKB GJA1 WWOX CSF2 POLD3 CD9 CFLAR IFI44L SLC25A4 HSPA5 GATA3 VEGFA BTG2 POLN NFIL3 LAMA3 HIF1A MPZL2 MMP14 VLDLR EIF4EBP1 CITED2 NARF PROS1 SLC1A4 KLK8 ABCG4 ACO2 LEPR HERC6 ARFIP1 PPIC CALCRL DHRS7 BRCA2 TNFSF4 PLPP1 ITGB5 CDKN1B ARHGAP5 APOBEC3G TSC1 GRWD1 RFC4 NDUFS6 CREG1

Column: 12672_2024_1513_MOESM3_ESM.xlsx-Table_S2-Unnamed_57
Genes (57): CBFA2T3 GCLM AAAS CXCL13 TIMP1 PSME1 RIPK2 ANP32E ALDH8A1 PROS1 PRKAB1 FCN1 PCSK4 CBR1 PML EIF4A1 CD2 PRIM1 RPA1 BCKDHB UNG ICAM1 TIMP3 PLOD2 APOD DDIT4 PRDX1 CDC25A PROP1 FLOT2 FOS LAMC2 APOM SOX18 STEAP4 HMGB1 PPARG SPP1 JMJD6 DUT CBL PAPSS2 GSN CHRNA1 CMPK2 CDK2 CLU WNT1 OSMR CSF3 FAH FANCC GATA4 VLDLR HMGCS1 NT5E NDUFA7

Column: 12672_2024_1513_MOESM3_ESM.xlsx-Table_S2-Unnamed_58
Genes (56): ALDH2 PSRC1 USP28 IDI1 SFN GOT1 RASGRP1 NRAP POLR1H GRHPR LGALS7 SSPN NASP ICAM3 PLAAT3 GLDC PARVA TNFSF9 F2RL2 AURKA WARS1 SAMD9L TOR1AIP2 PCNA EXT1 FANCI NFKBIE CCL5 FOXA1 GPR132 TRIP13 PSMA2 EIF2S1 DMAC2L NFAT5 GFAP NET1 TFF3 ODC1 CXCR4 LEF1 IL13 NR3C2 MPHOSPH10 GZMK STOM CD9 FLT1 PSMA4 GUCY1A1 QSOX1 ACLY FBXO7 TSPAN8 FH BMP2

Column: 12672_2024_1513_MOESM3_ESM.xlsx-Table_S2-Unnamed_59
Genes (56): TATDN2 IL4R PDGFB MOAP1 GLIPR1 PTTG1 MUTYH ACOT2 GFI1 ABCA6 TGFBRAP1 TIMP3 STAG1 SRP19 HOXA5 PSMB4 STX5 ID2 ME2 UGCG MLLT10 SERPINE1 H2AX HRAS CMKLR1 CD9 CASP1 IFNGR1 FLT4 NDUFV2 MED1 CXCL3 NR4A3 EPSTI1 LRPPRC PPFIA4 SLC7A5 RFC4 FAS SOCS1 F3 BMPR1B RPS3 PRKCB SLC29A2 DST CTNNA1 TPI1 TP53 TNIP1 H1-0 COL3A1 RNF213 PDGFRA HSD11B1 RTP4

Column: 12672_2024_1513_MOESM3_ESM.xlsx-Table_S2-Unnamed_60
Genes (56): TGFB1 SPAG4 PLK2 FN1 GNA14 PHLDA1 SCRN1 NFKBIZ SNRPG PTPN2 IDO1 BHLHE40 RAD21 RGS4 RABGAP1 SMO RFC3 STARD4 KCNH1 NAT1 ELOVL6 RBPMS UBA7 VCAM1 NLRP3 TMEM176B GPX1 PDK3 IGF1 RETSAT FASLG KDM6B SLC35B1 GLI1 E2F8 MVP GINS2 CLU CFH AMPH ITPA HMMR SLC5A6 PDK2 HEBP1 PLAUR PMAIP1 CCND3 OXA1L AEN XPOT NOS1 SERPINA5 G0S2 CD99 CCND1

Column: 12672_2024_1513_MOESM3_ESM.xlsx-Table_S2-Unnamed_61
Genes (56): EIF4E GJA5 TLR4 PREP CDK7 IQGAP2 GPC3 HBD FNBP1 SNAI2 KARS1 JAGN1 CYB5R1 RSPO3 CASP1 P4HA2 FLNB KLF7 NDUFC1 FSCN1 FADS1 RAD51AP1 DCC MIOS BCL10 E2F8 TMEM109 ART3 CARM1 LSM4 IL4R IER5 POM121 MAP3K8 TLR6 PHB2 FOXC2 FBXO5 PPIC SLC22A5 PARP14 ABCC8 TLR7 CTNNB1 CCN1 IDO2 ASNS IL2 SEC31A IMPA2 ANKZF1 MDH2 ADGRA2 PSME2 IL15RA CASP10

Column: 12672_2024_1513_MOESM3_ESM.xlsx-Table_S2-Unnamed_62
Genes (56): COA8 LTA4H DTL BRCA1 TNFSF9 PSMD14 VAMP7 HTRA1 BRF2 DHCR7 B2M WFS1 ADORA2B TMEM97 CLTC IL4R EPHX2 POLQ NUDT4 PECR ITGA4 PF4 MXD1 COL16A1 CITED2 UQCR11 CA2 STC2 FOXM1 RRAD IFNG CCNB2 RANGAP1 GPM6A OTULIN EDIL3 RAB4A MYF6 CLN6 IL23A HSP90AA1 LAPTM5 RCHY1 SPOCK1 UGP2 MAFF SNCB LRP1 ARAP3 CCNH MYC TNFAIP2 CHAC1 IGF2R GAPDHS SSB

Column: 12672_2024_1513_MOESM3_ESM.xlsx-Table_S2-Unnamed_63
Genes (56): PSMA4 BMF RFC2 TSC2 GLI1 NDUFA5 LPIN2 DDB2 IDH3G CALD1 COL1A2 RPS27A POLE3 CD37 IFNGR1 COL2A1 SAP30 CD38 ALDOB TRA2A GNAI2 ENO2 PEX12 TRIM5 MYBL2 GP9 CSF2 FGD4 PCNA STC2 TGFBI GCH1 E2F7 SCAMP3 RFC5 NIBAN1 FBXO9 RBL1 EIF4H MYH2 NPHP1 IFITM2 SLC26A2 PTGES GEM CDC25B EZH2 TGFB2 BCKDHB IL11 LEF1 GPSM2 CAT MYOF CTSD TNIP2

Column: 12672_2024_1513_MOESM3_ESM.xlsx-Table_S2-Unnamed_64
Genes (55): ACSL4 MAPK12 PDK3 FGF22 UROS C1S TGFBI CLGN DUSP14 CAT IL12B S100A9 DAB2IP WWC1 MAGEE1 ABR REV1 OLR1 CNOT9 SMS CAB39L PDIA5 RAD23A JUN STC2 CD79A SAC3D1 CDH1 ZC3H12A PLSCR1 RPS27L TPSB2 IFNGR2 FAH UGT2B17 CS SRSF3 IL6 RFC4 THBS2 INSIG1 ASCL1 GPX2 CXCL6 GPX3 CCBE1 HGF POLD1 RAD21 P4HA2 AIFM3 GADD45A GOT2 PPA1 AP2B1

Column: 12672_2024_1513_MOESM3_ESM.xlsx-Table_S2-Unnamed_65
Genes (53): YWHAH CYP2S1 ERRFI1 EMP2 YKT6 CPAP ZMIZ1 BRIP1 CTSK BMPER IL10 CXCL10 HIF1A EXT2 ELMOD3 FGF7 CLP1 THY1 SOCS1 MAST2 GNMT NABP1 PPP1CA ATP6V1G1 STMN1 WAS CCT4 CCN5 STBD1 PGAM2 RAB22A IL15 RB1 INHBB PALS1 FYN SDC1 FBLN1 CTSZ HPRT1 PLAUR IDH2 PTGER2 CIDEA CCNA2 NPY4R DEDD2 ZBTB10 RPA2 CD38 RACGAP1 CCR2 LAP3

Column: 12672_2024_1513_MOESM3_ESM.xlsx-Table_S2-Unnamed_66
Genes (54): ACVRL1 NME4 XPA ENO3 ZNF639 TNFAIP6 SGCB GDA ITGAE CSF3R OVOL2 AP3B1 CKS1B BRPF3 SEMA3B TMCC2 PPP1R15A SLC25A13 PPP3R1 H3-3B SUV39H1 SDCBP LAMP3 DLK2 JUP ILK MTOR LSM1 ACOD1 MYOG IL12A ORM1 AURKA ABCC5 ATP5PB SGK1 HMGA1 NRARP LDHA DUSP3 WDR37 NCK1 ELANE MYC RRM1 RAP1GAP PLK2 TFDP1 OSR1 AKAP12 CASP1 ACAA1 ABCA9 H2BC12

Column: 12672_2024_1513_MOESM3_ESM.xlsx-Table_S2-Unnamed_67
Genes (54): ICAM1 GBP4 KPNA2 HGF ACSL5 PRIM1 SDAD1 PRIM2 ACTN2 DLG5 ZMIZ1 SOD2 HMMR HMGCR PNRC1 HSP90B1 PLAT IL1B BLVRA SPI1 CNOT12 CDKN3 TIMP1 HCCS FBP1 RRM2 ECM1 GNAI1 ITPK1 BHLHE40 MUC1 CENPF UBE2V2 TDG IL18 MERTK MYC POLH EIF2S2 IL12B HMGA2 CRYZ TNFAIP6 CITED2 JAG1 INSM1 PIM1 MYH4 WNT16 CASP9 HACD3 CLCN2 TPD52 RETSAT

Column: 12672_2024_1513_MOESM3_ESM.xlsx-Table_S2-Unnamed_68
Genes (54): MAPKAPK2 CDA GAPDH ATP2B1 AGO2 GATA1 NCOA7 RDH16 PDK3 SLC6A14 KIF20B WARS1 INSIG1 CDK4 E2F1 CLU WNT3A AEBP1 GYPC HMOX1 ZNRF4 NDRG1 SLBP LONP2 VCAN RPS3 IRF4 VPS28 RELA RBP4 TNFRSF21 HAPLN1 ABCA2 PMP22 BRCA2 IL13 RAB40C MAP3K7 HPSE ESRRA SOX3 EGR2 IL4 HPGD EIF4A2 APOC1 LAMA2 TMEM164 SLC35B2 ADAM12 HADHB ENC1 MSH2 ATP6V1H

Column: 12672_2024_1513_MOESM3_ESM.xlsx-Table_S2-Unnamed_69
Genes (54): SPP1 CHPT1 TXNIP HEPN1 MT3 TNFRSF21 CD80 ATM GCKR AGFG1 SOD2 INMT WNT7A JAG2 TNFAIP6 ATF3 TSG101 CRIP2 SOCS3 CDKN3 LY96 SNRPD3 TMEM140 FSTL3 IL18 HBEGF TP53 ANKH DHCR24 ATXN2 ERCC5 DHFR IL15 LAYN ARL3 SMC4 MFAP5 CDON ATP5PD EIF4E GBF1 ID1 CHAF1A PIK3R5 WASF2 HIBCH CXCR4 PGF TUBB3 RBM38 PSME1 STAT2 FDPS ITGB1BP2

Column: 12672_2024_1513_MOESM3_ESM.xlsx-Table_S2-Unnamed_70
Genes (54): NFIL3 JUN CDA DHCR7 ISG20 LGALS3 SLC2A6 SUCLG1 DISC1 SLC12A3 GNAI3 USP11 GPC4 ALB PLK4 NT5E UGDH PSMD1 TPM2 CASP7 PARP1 KRT18 IL1RAP CDH13 SLA PRDX2 CD74 PFN1 ZNF292 CD44 GAPDHS MYH10 FLT4 CCND2 TACC3 PPP1R2 IL7R ABCA8 GRB2 MEF2C CHEK1 KLK10 ITGBL1 MED13L NOLC1 SNAP91 IDO1 HES1 ATAD2 PIK3R3 PDHA1 CTSS IARS1 KLK8

Column: 12672_2024_1513_MOESM3_ESM.xlsx-Table_S2-Unnamed_71
Genes (54): IMMT JUNB PSMG1 GSTZ1 STAT5A IL18 CNN2 ORC6 NOS1 TAF1C ALCAM FADS1 HMGA2 RACK1 HNRNPH1 RHOB DDX10 SEMA3B IRF1 CHST2 RPA1 JMJD6 CD47 SPON1 IGF1R INHBA SERPINC1 FLT3LG PFKM NOTCH2 RPS27A TP53I3 PIK3R1 BMP10 DDIT3 EGFR MTHFD1 GSPT1 NDUFA8 RNF123 PTGER4 CAV2 ECD PRSS36 ELOVL5 CENPE GMPR IRF2 IL2 LUM CSF3 TIPIN SRF YBX2

Column: 12672_2024_1513_MOESM3_ESM.xlsx-Table_S2-Unnamed_72
Genes (54): GOT2 STS TRIM14 MINPP1 TGFB1 STC1 IL25 FABP5 ATP1A1 CNN3 TMPO CD55 TMEM45A NUAK1 GABBR1 SYNJ2 SLC38A2 CYTH2 KRT18 MAFF ITGA7 UBC GNE GEMIN4 POLR2D DAB2 PLA2G12A CCND2 BUB3 STMN1 ADH7 PSMA3 ANXA1 PRF1 IDH3B LMNA TARBP2 TAOK2 KIT DNTT CHFR CKM IGF2BP3 HNRNPL DLD SYK BMP2 UCHL5 RAPGEFL1 ANLN RET PFN1 DUSP5 DIO1

Column: 12672_2024_1513_MOESM3_ESM.xlsx-Table_S2-Unnamed_73
Genes (54): ITIH1 OPA1 IL6 MRAP CPB1 B4GALT2 YKT6 IL12RB1 AMIGO2 HOPX DHRS1 GADD45B SMARCC1 EMP3 TNP2 CPAP IGFBP7 TNS1 TARS1 FCGR1A TOP2A BNIP3 GZMB SERPINB2 FAM162A CD82 JAG2 S100A11 RXRA PLEK2 MAPK10 TRAF1 MID1 HMGCS1 TIPIN CAMK2N1 HNRNPDL PDLIM3 SMC1A SLC16A1 LAMB2 PABPC4 IL13 EDN1 PROCR FANCD2 MDH1 POLH CSF2 JAK2 BCAN IL3 SMAD7 FUCA1

Column: 12672_2024_1513_MOESM3_ESM.xlsx-Table_S2-Unnamed_74
Genes (52): LEP ICAM1 XPC KLC1 ITGB1BP1 CETN2 LCLAT1 MAGIX TJP3 EREG IL7 ENOPH1 VNN1 MAP1B ATF3 INSIG1 PRSS23 IL33 ARID5B MDK ZW10 TXNDC9 TTK RNF4 PLIN2 CTSE IGF2 CACNA1H EPCAM CALR ITGA3 CDK2 BASP1 TNFSF9 CCT5 MARCHF1 CPEB2 H2AC25 ILF3 CRAT EZH2 SLC26A2 ALDH18A1 LCP2 BCL2 NFIL3 IL2RA TK1 FDXR FUT8 HILPDA SLC25A11

Column: 12672_2024_1513_MOESM3_ESM.xlsx-Table_S2-Unnamed_75
Genes (51): FBN1 GSN SERPINE1 PRPS2 TTR ETFDH LRRC17 CYC1 NR1H4 ACSL1 SOCS1 IFNB1 POLR2K SLC26A2 NMUR1 ITGA5 DNAJA1 DMTN SIAH1 CDC7 THEM4 ZEB1 ATP5ME CDCA8 TP63 ERO1A INPPL1 SQLE LGALS1 MARK4 IFI30 IL3RA DDIT4 ID4 SLC22A5 GALC CNDP2 CDC14B PTPN11 CD44 POLD1 ARHGDIG IDH1 HBZ CAV1 CNOT8 MIOX TENT4A TUBB4B IL4 SOCS3

Column: 12672_2024_1513_MOESM3_ESM.xlsx-Table_S2-Unnamed_76
Genes (52): FCMR IL2RB IGFBP5 IL5 MST1 CD36 JAK2 CLDN6 TNFAIP8 SLC6A6 ESPL1 CASP5 HDGF SSRP1 TYMS TRIB1 FUT4 CANT1 LOXL2 ARL8A RIT1 IRF2 CYFIP1 IFI30 ACP1 MGP CDKN2A CACNG1 HSPA9 ITGA6 SULT1A1 SNAP25 RETSAT IL12RB1 PDHB ARL4A ALDH2 SLC25A19 ANGPTL4 ADAM10 VCAN CALML5 IKZF1 KLF1 STAT5B ITPK1 AMPD3 PTEN INCENP BABAM2 LGALS9 HSPA4L

Column: 12672_2024_1513_MOESM3_ESM.xlsx-Table_S2-Unnamed_77
Genes (51): SEC11A ATP5MF CKS1B PCP4 RNF11 GCH1 VEGFA IFI30 ITGAV XRCC5 ACE CSF1 GPC3 TGFBR3 CHKA ECI2 ATM SMAD7 FETUB XPO7 ARPC2 BCL2 PPFIA4 DYRK1A PDE4B IRF1 STAT4 KRT1 DDIT4 POSTN CD34 HLA-DMA CCR1 SULT2B1 PRPF31 CEP57 NCAPD2 LHX1 IRX3 SLC29A1 TIPARP MKNK2 SLC12A2 RAB5A IL5RA UBR7 CDK7 CDC25C TLR1 EPHX1 F3

Column: 12672_2024_1513_MOESM3_ESM.xlsx-Table_S2-Unnamed_78
Genes (52): SNX24 ITGB1 KLF7 LPAR1 LIF NDST1 SDHD BRAF B3GALT6 XRCC4 MB CYP1A1 RELA CNOT11 GPC3 IL15 FGL2 ALDOA PARP12 UHRF1 GPD1L NDUFB7 EGLN1 CPQ EIF4A3 SOD1 ITGAM DGCR8 NEK7 CD7 CCT2 MTHFR CYP51A1 EXO1 CXCL1 CROT RXRG ABHD4 BCAR3 RANBP1 MKRN1 PPP2R1B GOLGA4 CBX1 IL6 CNTFR PAPSS2 UXT CTC1 WNT16 SRC PRRX1

Column: 12672_2024_1513_MOESM3_ESM.xlsx-Table_S2-Unnamed_79
Genes (52): NID2 IDH2 ALDH1A1 KDR ARHGAP4 IL1R1 C3AR1 TNFAIP6 ABCB11 H2AZ1 TFAP2C MRE11 WNT5A TBX1 ATP6V1F KARS1 HLA-DOB SPHK1 H2AJ SMOX CDK5R1 SEC24D VDAC3 PTK2 CCNO CAB39L BIRC2 IRAK2 WNT2 HSPA5 CTSE UNG IL7R RAD51 ACTN1 NAB2 KLHL24 ITGB3 PRNP POP4 SPOP LMNA BTG2 SULT1A1 PBX2 ACSL5 GAD1 IRS2 PLA2G2A CNP FGL2 LCK

Column: 12672_2024_1513_MOESM3_ESM.xlsx-Table_S2-Unnamed_80
Genes (52): TRAF1 SDC1 EEIG1 EEF1AKMT1 TRIM26 ITGB3 AKR1C2 TFDP2 SCHIP1 ENO2 MTX2 LYN ITGB8 ENO1 PEX11G RPS6KA3 CDC42EP4 ATOX1 KIF4A JAG1 AP1G1 CDO1 MAPK14 RRAS2 SAP30 CD8A KIT ERO1A MYOT F3 ARPC3 DEK DDT TTC39A SURF1 ME1 TENT5A HSDL2 TFDP1 ZNF385A RIPK2 IRS2 XPC USP1 CXCL8 TGFBR1 UGT2B17 POMC CXCL6 TMEM45A CXCL9 TRAF4

Column: 12672_2024_1513_MOESM3_ESM.xlsx-Table_S2-Unnamed_81
Genes (52): CADM1 WDR76 SASS6 PLOD2 ICAM1 ADORA2B ERBB2 PUS1 SLCO1A2 MEF2D PNP LIF LITAF IFT88 HMGCS1 CD44 TKFC FANCC IRF8 USP1 TLR8 MXI1 CEBPG MAP4K2 RALY PIK3CA CCND1 TSC22D1 IDI1 KDM3A SDHB FGF8 GAA KDR GJA1 SMAD4 LMNB1 PITX2 VCAM1 ALDOA MAPK1 CAPN5 TNFRSF4 EIF4G2 MMP14 BCL2 HMOX1 IL4R CELSR2 KLK10 CTSF VDAC3

Column: 12672_2024_1513_MOESM3_ESM.xlsx-Table_S2-Unnamed_82
Genes (52): CYB5B TKTL1 TNFAIP6 SDC4 ADA ALDH1A1 KIF22 PTEN CMTR1 SDHC EPB41L5 ITGAV PDLIM5 KRT14 PRSS23 CSRP1 POLA2 NCK1 XPOT GRK5 IER5 SEPHS2 TMPRSS6 KRAS ITGAL SERPINA6 KLK7 IER3 GOSR2 ERCC3 LATS1 MARCKS PCOLCE CD274 UGP2 LSR HBB ABRAXAS1 SMTN ID2 ZNF395 NPTXR IL7 IGF1 P2RX7 MEF2A CCL4 KPNB1 CD151 MDH1 HMGB1 BAG3

Column: 12672_2024_1513_MOESM3_ESM.xlsx-Table_S2-Unnamed_83
Genes (51): MEF2C KLKB1 SHMT2 CDKN1A CD44 LATS2 GCLM GZMB SLC27A1 GREM1 KRT19 RNF168 CD47 JPT1 NCS1 BCL2L10 SLC11A2 ATP5MC2 ITGAM IL2RG THNSL2 TMEM100 KDELR3 EIF2S3 SULT1B1 CD1D TMEM50A TAX1BP3 DUSP1 CLN8 NEK2 NME3 CPM STBD1 EGLN3 OPHN1 SSR3 CXCL11 POLR2H ZNF335 OLFM1 CALB2 HEY1 CACNA2D2 SRM NFKBIA RPS6KA3 UNG MIF CIITA MOSPD1

Column: 12672_2024_1513_MOESM3_ESM.xlsx-Table_S2-Unnamed_84
Genes (51): CSF1 SELL SMC1A PFN1 RFC4 CEBPB TSC22D1 NRARP UBA2 HMGB3 RCE1 IER3 CD2 ADAMTS1 CNTN1 LPAR6 CA2 CNP RDH11 HEY2 INHBA IMMT LGR5 MXRA5 SLC25A37 L1CAM BCKDHA PLAUR SPIDR GTF3C5 ITGB2 LBR CHRNG GCDH GAA NANP NR1I2 CCL7 TXNRD1 MSRB2 NAMPT RAPGEFL1 GABARAPL1 STAM2 ITGB1 STAM KITLG VLDLR DCPS NINJ1 WASL

Column: 12672_2024_1513_MOESM3_ESM.xlsx-Table_S2-Unnamed_85
Genes (49): NCOA4 HUS1 H1-6 SLC30A1 MDH2 GADD45G MAP3K11 RGS16 AMACR GPD2 NT5C TFPI2 TSPAN4 MOV10 TMBIM6 ASB13 E2F7 CAV1 G6PD ZNF292 TPD52L1 ASCL1 ABCA1 CNOT2 IL11 BMPR2 GCH1 P2RY2 FASLG CTBP1 HMGB2 LEF1 OLFML2B GRINA KPNB1 MMP14 PLAU CCNE1 SERPINB2 LTB DEPDC1B COL5A3 LAMC2 CALM1 SELP PKLR NR4A2 GC C3

Column: 12672_2024_1513_MOESM3_ESM.xlsx-Table_S2-Unnamed_86
Genes (51): BID HSPB2 HSD11B2 ABCB6 SLC25A3 IGFBP1 PLAUR LRIG1 CD36 LEP ERG SOS1 DOCK9 ALDH3A1 PRR11 CDCA3 HRAS IL17RB COL11A1 CASP8 ABCA4 CBX8 STAB1 KIF20B AGER ABCA1 MYC GPR18 KLRK1 CRADD PSMA7 HYCC2 NHERF1 MYF5 GMCL1 AKAP12 STC2 LASP1 SNAP23 WRN NOD1 TMEM158 VCAN TIPARP RHOB MMP3 CD40LG MMP2 SHC1 AK1 ACOX2

Column: 12672_2024_1513_MOESM3_ESM.xlsx-Table_S2-Unnamed_87
Genes (50): NUCKS1 CISH SCD SLC35B2 TOP1 CDC42BPA SGCA TTR MEP1A POLG2 TPST1 ADCY6 FPR1 TNFRSF9 LY6D HEY1 MTNR1A LGALS3 PLAUR IL2RA MYF6 PTH1R DAPP1 KYNU TRA2B SLC6A8 CDK1 FFAR2 MIF SOD1 CD36 ASF1B LAMP2 CDH8 SCN1B KRT13 ABL1 CES1 WWTR1 VDAC2 TXNIP SPCS3 RAB1A POLL HTRA1 ATP6V1D RGS16 ABCA3 GTF2H1 SLC22A5

Column: 12672_2024_1513_MOESM3_ESM.xlsx-Table_S2-Unnamed_88
Genes (49): LYZ BDKRB2 SLC25A28 MYH9 GLA PDS5B ZFP36L1 TMEM100 IL6ST TFRC SDC4 PTK2B CDK13 ERCC3 UBE2D3 ODC1 PDHB UBB CAVIN3 GP2 SLC23A1 NLRP3 RASGRP1 GP1BA RFC4 PGM2 FGF2 ATP1A3 FRK LCP1 ELOVL6 SGK1 EBP TAP1 HELZ2 PTBP2 PROK2 SHMT2 VDAC2 GREM1 TIAM1 LOX ALKBH3 H2AX CCL5 HCLS1 COX5A NUP37 POLA2

Column: 12672_2024_1513_MOESM3_ESM.xlsx-Table_S2-Unnamed_89
Genes (48): SNTB1 LOXL2 MYO7A KIF1B TMEM176B PSME2 PA2G4 COX7A1 SLC1A2 IGF1R SFMBT1 MMP2 SDC1 TDO2 PNO1 EFNA1 RCL1 CD207 UBE2T CDK6 USP14 TNIP1 ATP6V1B1 NOX4 SLC1A4 APOA1 CAB39 ATXN1 SELL PLAT SRSF1 CCND3 DDB1 HYAL2 CCN5 PTGES NAP1L2 APRT TIMELESS NUDT12 LTC4S ACADM DHRS2 GYS1 GNAI3 DBF4 TRIAP1 EPB41L2

Column: 12672_2024_1513_MOESM3_ESM.xlsx-Table_S2-Unnamed_90
Genes (49): ERCC8 SERPINA1 LCP2 MYL9 MYOD1 SERPING1 RPS14 NAMPT ADRM1 POLR2G RAD9A PCBP1 ADORA2B AKAP12 SPARCL1 CLEC4A FSCN1 GSTT2 PRKAR2A FOSB COL4A2 ITSN1 PTCH1 CCR8 TOP1 ABCA1 TACR1 STX12 WRAP73 IFNGR1 MMP9 TRAFD1 AQP3 HELLS TKTL1 AP2M1 ORC6 SULT2B1 GADD45A S100A4 MACC1 STIL LARGE1 FASN COX7A2L MBOAT1 EIF3A PIK3R3 PERP

Column: 12672_2024_1513_MOESM3_ESM.xlsx-Table_S2-Unnamed_91
Genes (48): TGFA RAP2B MCAM KCNK15 KAT5 MESP1 NBN NOCT MEST OPN3 ACTR3 PLG SIT1 SHROOM1 HNRNPA1 FOSL2 PLXNB2 MYOG TIMM17A IMPDH2 APP ABL1 NPM1 TF CD63 ZBTB16 H1-0 MAP3K7 BHLHE40 FEN1 STAT5A GP1BA COPZ2 MGAT1 CCL5 UBE2S PLAT SLC7A1 BATF2 PAOX MNDA CENPM CRABP2 EPOR TTK RMDN3 SPEG ENO3

Column: 12672_2024_1513_MOESM3_ESM.xlsx-Table_S2-Unnamed_92
Genes (48): POLB LRRC15 PLK3 PRKAG1 CDKN1A PRKDC TOM1L1 S100A4 IFNAR2 KRT13 SLC67A1 TGIF2 TNRC6B UBE2V2 ADRA1B SCG3 MSN BRCA1 VRK1 NFATC2 COQ8A MESP2 DTYMK PRKN ASPN MTCH2 RIPK2 HMOX1 ATP6V1E1 MDM2 CTF1 LDLR PNRC1 COL3A1 RNF31 KIF2A NKX2-5 PEF1 CD81 DMC1 TNFAIP2 CCNA2 CHST2 NCK2 CRABP1 PSME1 HSD17B14 CNOT6

Column: 12672_2024_1513_MOESM3_ESM.xlsx-Table_S2-Unnamed_93
Genes (48): PLXNB2 SPINT2 HDAC9 ATR NFIB CEMIP RAN GNG12 ANO1 VAPA DLGAP5 MAFF TNFRSF11B SDCBP CCRL2 MGMT DIO2 CDC25B RRAGD ROCK1 BTG2 CSNK2B ACSL6 TOP2A HSPB8 GNB4 SSPN SYK PPAT MET COL15A1 CYBB SOD2 SOWAHC METTL3 PHKA2 PPARA NCAPH PPIA CDC27 MT-ATP6 CPA2 FOXC1 NDUFA3 ID2 SLC2A3 CKS1B KCNMA1

Column: 12672_2024_1513_MOESM3_ESM.xlsx-Table_S2-Unnamed_94
Genes (48): PSAT1 MIF USP1 STMN1 KCNH2 NCAPH2 EMP1 PRKAA2 BCR LCK CADM2 ARFGAP3 UBE2D3 PEBP1 SF3A3 BARD1 SACK1D NUB1 NTRK1 SIRT2 FOSL1 UGDH MEFV PSEN1 ELF3 FURIN SLC1A5 HEXIM1 EIF3J MT-CO1 SLC25A6 MLLT10 TIMP1 ZFP36 TRIM25 GAPVD1 CRISPLD2 CD69 ALDH3A1 SYNE1 CARTPT RBP1 IL36R CCND1 SCGB1A1 SFN CD59 POLH

Column: 12672_2024_1513_MOESM3_ESM.xlsx-Table_S2-Unnamed_95
Genes (48): CDKN1C ALOX15B ELOVL5 AGRN ATF1 SLC23A2 SNN DCN GSR EGFR ORC2 DAD1 CCNA1 TRAT1 EIF4G1 ERCC1 RANBP9 COMP MME IDH3G SPAG5 ATF5 RAB9A LAP3 MRPL23 ASF1B PROCR NTRK2 OGFR MGST3 IGF1R CLIC3 CMPK1 EXO1 CXCL10 HIC1 XRCC6 HBEGF MKI67 REEP1 ACTA2 BPHL IL7R OLR1 CHRM4 GALE TUBB6 MT-ND1

Column: 12672_2024_1513_MOESM3_ESM.xlsx-Table_S2-Unnamed_96
Genes (48): PIDD1 EPB41L2 POLD3 MET CELF2 CX3CL1 PSMA2 GRPEL1 MYO1C REEP6 EFNA1 DLG4 HTRA1 ABHD6 ODC1 SLC30A10 ATXN1 YWHAZ MYB CCL22 MYL12A MYH9 LRRC15 CDC45 PSMA3 ATG10 SCARF1 MVB12A PAFAH1B1 PLPP3 EDN2 PEX11A SLC38A3 TOPBP1 UPF3B CTSC CAPN3 PREP ACADVL LIG4 KLK11 MME HTR7 PSEN2 SPHK1 EFEMP2 SLC2A1 CACYBP

Column: 12672_2024_1513_MOESM3_ESM.xlsx-Table_S2-Unnamed_97
Genes (47): IL1R2 YRDC GCLM ATR MAFF SYNCRIP APBB1 GUK1 IDS SOD2 TUBB ELF1 MMP1 PHLDA2 RFC5 CXCL2 KLK8 XDH MTA1 SCG5 NOL8 UBE2N ETFA SIRT2 MYH10 EDEM1 EBI3 RNF213 PABPC1 CA6 NDUFA5 SLC30A5 PODXL ODC1 DUT PLAC1 PAX2 MSRB1 PIN1 UBE2I NGF MATN2 SEPTIN9 LCT MYC CAT TNFSF9

Column: 12672_2024_1513_MOESM3_ESM.xlsx-Table_S2-Unnamed_98
Genes (45): NFKBIA DLD P2RY10 FABP6 SRSF3 TACC3 PPARD KLF4 SYT11 MTREX TIMM9 LTA4H DEF6 FZD4 MMP11 KATNA1 CYP39A1 NEDD4 ABHD2 NEFH NANOG HDAC9 IRS2 DMP1 PTPN21 TP53 HDAC2 LRP1 SGCD ATP6V1D NPM1 EFEMP1 BMF XPO1 CDKN1A TNFRSF1A FYB1 BCAM PF4 PELI1 KLHDC3 PFKFB3 PCOLCE2 POLD4 IER3

Column: 12672_2024_1513_MOESM3_ESM.xlsx-Table_S2-Unnamed_99
Genes (45): CFB CCL5 RORA HBZ PF4 NCAM1 SCARB1 KIF18B BAG1 ABCB9 HCCS KCNQ2 EREG TES SRI PITX2 MMP13 AKT1 IL1B LCK RXRG DRAM2 SFPQ CNOT10 SP1 IDH3A LSM2 ELOVL5 PADI4 MAP7 TTC39B LAMC1 SERPINE2 TUBD1 SLC28A2 SORBS1 KIF5B PEG3 CDSN ERCC4 ZFPM2 ADRM1 POLR3K PRPF3 MND1

Column: 12672_2024_1513_MOESM3_ESM.xlsx-Table_S2-Unnamed_100
Genes (45): B4GALT1 GPC1 DNAJB1 CDC25B TM7SF2 TIMM8B DCXR MAPK13 CELSR1 DUSP1 DCP1A CACNA1B EPHX1 TMPO TRIP10 YRDC PLS3 TIMP1 LYN RPS6KA3 VBP1 VIPR1 SEMA3B MMP14 PHF3 CYP4F2 PA2G4 AR SLC7A2 JAG2 MGST3 POLE PDIA3 TPX2 KRT18 NEK5 SLC30A3 ZWINT CHEK2 ACKR1 CPQ SEC61A1 CD86 ANXA4 BUB1

Column: 12672_2024_1513_MOESM3_ESM.xlsx-Table_S2-Unnamed_101
Genes (44): ACTN2 CCND1 CCL17 PLAAT3 SEMA3C KIF3C TXNIP FOXO4 TUBG1 RPS19 MYL12B CCP110 PGD TNNT2 NGF TOP3A ATP6AP1 PSMA6 IFIT1 IFNGR2 MMP15 NELL2 TGFB2 POU4F3 RETSAT BATF ABI3BP POLA2 PSMD9 AP2S1 CHST2 SCAF8 PML FGF2 EFNA3 BMP6 SEPTIN4 DLST MIF LITAF PSMA3 ATP1B3 MMP2 SRSF1

Column: 12672_2024_1513_MOESM3_ESM.xlsx-Table_S2-Unnamed_102
Genes (44): FKBP1B PPP1R3C RAC2 LHX9 FEN1 PGK1 NAMPT BRCA2 SFN IMP3 VAV2 MMP3 JAK2 ENOSF1 DRAM1 GINS3 FMO1 ISCA1 PGS1 MUC1 SIRT6 TIMM13 ITGB2 SERPINA6 HLA-DQA1 SLC7A5 UBE2N SHROOM2 PPARG LIF ITIH3 FUCA1 SQSTM1 TLR3 P4HA1 RABIF NFE2 PSMC3 CNBP CYFIP2 RELA VPS4B CXCR4 RETN

Column: 12672_2024_1513_MOESM3_ESM.xlsx-Table_S2-Unnamed_103
Genes (44): PDZK1IP1 WEE1 RAN KDELR3 NFIA PINK1 KRT1 MAPK3 TST CDK2 PIK3CD SPCS1 PIAS3 DPYSL4 CFB LIPE FBN1 MMP7 BRCC3 TUBGCP6 RPL18 CEL APLNR KIF1B UQCRQ GCH1 ACACA BTG3 SLIT3 NPY5R NOLC1 CTCF APOC1 GPR65 FANCB TEAD4 ABCA3 HRG AOC3 ZNF707 MPPED2 EGF STOM AK4

Column: 12672_2024_1513_MOESM3_ESM.xlsx-Table_S2-Unnamed_104
Genes (44): EFHC1 SIGMAR1 RAD51B TSN ESYT1 DSC1 RFC3 TALDO1 CASQ1 LAMA1 NFIB NUDT9 PNP BTC CEBPA SMAD2 C8G SULT2B1 H4C3 SLBP ABCB7 WARS1 SLC1A5 BLM ACVR2A PPIB GCLC TIAM1 KDELR3 KNL1 TARDBP ESR2 SPTAN1 SLC1A4 GADD45B UROD RARA PRKCD DNAJA4 DENND5A OSMR MAP2K1 MMP9 MSH5

Column: 12672_2024_1513_MOESM3_ESM.xlsx-Table_S2-Unnamed_105
Genes (43): PMEPA1 KIF13B CD14 CCL7 APOC2 KYNU CDK1 IFNGR2 VDAC1 KMT5A DPYSL4 TEX15 IGF2R PROX1 PDE6G GCH1 CHEK2 ITGAM NOLC1 CPT1A IDH2 TFDP1 PALLD PRG2 CLDN7 CD34 ESR1 KLF5 MSN NKX2-5 ICOSLG IL10RA CCNA1 VEGFA PPP1R15A ICAM4 TOMM40 FANCF GHITM PAK4 DTNA E2F5 NRP1

Column: 12672_2024_1513_MOESM3_ESM.xlsx-Table_S2-Unnamed_106
Genes (41): MYOF SLC6A6 SERPINB2 GSPT1 PMM1 KMT5A CCR2 PTPN6 BTG2 SPC25 STIL MXD1 COL8A2 CLPS ATP5MG ADORA2B MOCOS ARFIP2 AKIRIN2 MST1R PSEN1 PDLIM7 SHE TYMS MDM4 PTPRR CKAP4 SKIC3 ICAM4 VLDLR DNAJC15 RAD51D DGKH IDI1 PRG3 SLC38A1 CD69 PPP1R15A NODAL G0S2 MRPS31

Column: 12672_2024_1513_MOESM3_ESM.xlsx-Table_S2-Unnamed_107
Genes (42): PHB2 SPPL2A TROAP UBE2L6 TRA2B CNOT7 KNTC1 RBBP8 MSN RAPGEF3 PARP2 AK1 BTG1 BCAP31 MICB CEBPG GADD45A CH25H LTF CCL20 ENTPD7 HS3ST1 TDO2 MTA1 FANCA PEA15 TUBB2A BARD1 FBN2 HNRNPA2B1 NT5E TRAFD1 EREG CD44 PPIA PTGER4 MAFF CCR4 CCN1 ADD1 RNASE2 GPR183

Column: 12672_2024_1513_MOESM3_ESM.xlsx-Table_S2-Unnamed_108
Genes (42): DAB2 E2F4 DNAJC3 MT2A IL4R BORA CAVIN1 FUS MAFF ARG1 OLFML3 MMP9 RNASE3 HIPK2 CD44 MIF FTCD CPN1 VEGFB HOOK3 DDB1 MCL1 DECR1 IGFBP2 ABCA5 TARS1 ATP2B1 ETF1 OLFM4 AGL CLSTN3 TNNI3 MTDH DCTPP1 FANCM MYBL2 ADD3 OSGIN1 TAGLN ZFP36 MAPK11 PTN

Column: 12672_2024_1513_MOESM3_ESM.xlsx-Table_S2-Unnamed_109
Genes (42): CASP2 MAGI2 EGFR ITGA2 SOX9 UROD SUCLG2 H2AX VEGFA GFRA1 ANKRA2 SUCLA2 PIF1 CYP11B2 NFX1 TNFRSF1B KCNIP2 SMC3 PTPN11 CAV1 P2RX4 RPL6 PFN2 OPHN1 ADD2 NR3C1 PFKL RETN ME1 SULT2B1 PCSK1N S100A6 ACTC1 PNPT1 G0S2 MUC1 EXOSC10 TROAP ATP2A2 UBA52 RIT1 SUN2

Column: 12672_2024_1513_MOESM3_ESM.xlsx-Table_S2-Unnamed_110
Genes (42): RNASEH2A DRAM1 DHX58 SDC4 CLDN16 S100A8 NBL1 MAP2K3 RAC1 PRKDC KLF4 PTPRZ1 ALKBH2 DDT CTH BMP2K CCNF PCLO EEF2 PARP2 MID1IP1 GATA1 HBEGF TENT4A IDE MYC IL16 RAD52 FARP1 CPOX SOAT2 TOMM70 KLF6 FANCI TRAF1 BEST1 GOT2 MEF2A COQ3 ORC6 ANXA4 DDIT4

Column: 12672_2024_1513_MOESM3_ESM.xlsx-Table_S2-Unnamed_111
Genes (40): NEDD9 ANKRD2 PABPC1 BTG1 DEK ADCY6 PLCB2 HMGB1 LYAR CFP DPP4 TFCP2L1 SMS CDKN1A MMD BTG3 EXOC2 DLG1 DLAT DOCK10 NABP1 PTGES3 TSLP CRB3 IDUA SVIL RAC1 ACKR5 BPGM COL1A1 HSD11B2 FABP1 CUL3 S100A9 KLF6 SLC37A4 RAD51C CD44 GPC4 GPC3

Column: 12672_2024_1513_MOESM3_ESM.xlsx-Table_S2-Unnamed_112
Genes (40): SCN1B BMP2 PAIP1 MAPK14 CCN1 ACP2 WAS ARL6IP1 NOTCH1 PDCD1LG2 XRCC6 RNF144B NR0B2 CBR3 FLNA ALDOA DLG4 PAX6 PSMA1 RAG1 CENPM SCHIP1 SH2B3 CYP4B1 WDR1 RAD17 ARL4A CLCN3 COQ8A AKT2 GADD45B HR ATP6V1H ITGB4 CDCA5 TGM2 ITGA2 CASP6 CASP8 SFTPD
